Paper: PMC10086643
Source: Rummagene, which extracts columns of genes from supplementary tables. Genes are given as human symbols even where the study used another organism, and not in the table's order.

Column: ABR-12-24.nxml--Primer
Caption: temperature of specific amplification products and primer dimmers. The primer sequences are shown in **Table 2**  The primer sequences of BAX, BAK, APAF1, Bcl-2, Bcl-xL, p21, p27, p53, and GAPDHBAXForwardReverseBAKAPAF1Bcl-2Bcl-xLp21P27p53GAPDH
Genes (7): APAF1, BAK1, BAX, BCL2, GAPDH, IFI27, TCEAL1
